Gene lists read by software from the paper's tables and supplementary files (Rummagene). Names were converted to human gene symbols, whatever the organism studied; row order is not kept.

Genes (48): SLC2A2, CCL2, CASP3, INSR, NR3C1, CALM1, ADRB2, DPP4, GSK3B, GSTM2, HTR2C, SLC2A4, TNF, HSPA5, GCK, CDK2, IL2, CASP9, HMOX1, MAPK14, MAPK1, GAA, PIK3R1, IL6, AKR1B1, PTPN1, CYP3A4, NR1H4, PPARG, GSTM1, IL1B, SOD1, PIK3CG, NOS3, PYGL, HNF1A, NOS2, GLP1R, ESR2, ESR1, HNF4A, VEGFA, PTGS2, NQO1, IGF1R, AMY2A, IDE, PPARA
Column: fphar-08-00694.nxml--Gene_name
Caption: were determined, interacting with the selected 43 active ingredients of this herb combination (Table **2**)  Target information of Huangqi and HuanglianESR1ESR2PPARAPPARGSOD1HNF4APTGS2CALM1HTR2CVEGFANOS2NOS3NR3C1IL1BHMOX1PIK3CGTNFGSTM1AChECASP3CASP9PTP1BGLP1RAKR1B1GLUT2GLUT4IL2IL6HNF1AGCKIDEIGF1RINSRGAAPIK3R1DPP4CCL2GSK3BGSTM2MAPK1MAPK14ADRB2NQO1HSPA5PYGLFXRAMPKAMY2ACYP3A4CDK2

Paper: PMC5633780
